Source: Rummagene, which extracts columns of genes from supplementary tables. Genes are given as human symbols even where the study used another organism, and not in the table's order.

Genes (1628): ADNP, ADNP2, AEBP1, AEBP2, AHCTF1, AHDC1, AHR, AHRR, AIRE, AKAP8, AKAP8L, AKNA, ALX1, ALX3, ALX4, ANHX, ANKZF1, AR, ARGFX, ARHGAP35, ARID2, ARID3A, ARID3B, ARID3C, ARID5A, ARID5B, ARNT, ARNT2, ARX, ASCL1, ASCL2, ASCL3, ASCL4, ASCL5, ASH1L, ATF1, ATF2, ATF3, ATF4, ATF5, ATF6, ATF6B, ATF7, ATMIN, ATOH1, ATOH7, ATOH8, BACH1, BACH2, BARHL1, BARHL2, BARX1, BARX2, BATF, BATF2, BATF3, BAZ2A, BAZ2B, BBX, BCL11A, BCL11B, BCL6, BCL6B, BHLHA15, BHLHA9, BHLHE22, BHLHE23, BHLHE40, BHLHE41, BMAL1, BMAL2, BNC1, BNC2, BORCS8-MEF2B, BPTF, BRF2, BSX, CAMTA1, CAMTA2, CARF, CASZ1, CBLL2, CBX2, CC2D1A, CCDC169-SOHLH2, CCDC17, CDC5L, CDX1, CDX2, CDX4, CEBPA, CEBPB, CEBPD, CEBPE, CEBPG, CEBPZ, CENPA, CENPB, CENPS, CENPT, CENPX, CGGBP1, CHAMP1, CHCHD3, CIC, CLOCK, CPEB1, CPXCR1, CREB1, CREB3, CREB3L1, CREB3L2, CREB3L3, CREB3L4, CREB5, CREBL2, CREBZF, CREM, CRX, CSRNP1, CSRNP2, CSRNP3, CTCF, CTCFL, CUX1, CUX2, CXXC1, CXXC4, CXXC5, DACH1, DACH2, DBP, DBX1, DBX2, DDIT3, DEAF1, DLX1, DLX2, DLX3, DLX4, DLX5, DLX6, DMBX1, DMRT1, DMRT2, DMRT3, DMRTA1, DMRTA2, DMRTB1, DMRTC2, DMTF1, DNMT1, DNTTIP1, DOT1L, DPF1, DPF3, DPRX, DR1, DRAP1, DRGX, DUX1, DUX4, DUXA, DZIP1, E2F1, E2F2, E2F3, E2F4, E2F5, E2F6, E2F7, E2F8, E4F1, EBF1, EBF2, EBF3, EBF4, EEA1, EGR1, EGR2, EGR3, EGR4, EHF, ELF1, ELF2, ELF3, ELF4, ELF5, ELK1, ELK3, ELK4, EMX1, EMX2, EN1, EN2, EOMES, EPAS1, ERF, ERG, ESR1, ESR2, ESRRA, ESRRB, ESRRG, ESX1, ETS1, ETS2, ETV1, ETV2, ETV3, ETV3L, ETV4, ETV5, ETV6, ETV7, EVX1, EVX2, FAM170A, FBXL19, FERD3L, FEV, FEZF1, FEZF2, FIGLA, FIZ1, FLI1, FLYWCH1, FOS, FOSB, FOSL1, FOSL2, FOXA1, FOXA2, FOXA3, FOXB1, FOXB2, FOXC1, FOXC2, FOXD1, FOXD2, FOXD3, FOXD4, FOXD4L1, FOXD4L3, FOXD4L4, FOXD4L5, FOXD4L6, FOXE1, FOXE3, FOXF1, FOXF2, FOXG1, FOXH1, FOXI1, FOXI2, FOXI3, FOXJ1, FOXJ2, FOXJ3, FOXK1, FOXK2, FOXL1, FOXL2, FOXM1, FOXN1, FOXN2, FOXN3, FOXN4, FOXO1, FOXO3, FOXO4, FOXO6, FOXP1, FOXP2, FOXP3, FOXP4, FOXQ1, FOXR1, FOXR2, FOXS1, GABPA, GATA1, GATA2, GATA3, GATA4, GATA5, GATA6, GATAD2A, GATAD2B, GBX1, GBX2, GCM1, GCM2, GFI1, GFI1B, GLI1, GLI2, GLI3, GLI4, GLIS1, GLIS2, GLIS3, GLMP, GLYR1, GMEB1, GMEB2, GPBP1, GPBP1L1, GRHL1, GRHL2, GRHL3, GSC, GSC2, GSX1, GSX2, GTF2B, GTF2I, GTF2IRD1, GTF2IRD2, GTF2IRD2B, GTF3A, GZF1, HAND1, HAND2, HBP1, HDX, HELT, HES1, HES2, HES3, HES4, HES5, HES6, HES7, HESX1, HEY1, HEY2, HEYL, HHEX, HIC1, HIC2, HIF1A, HIF3A, HINFP, HIVEP1, HIVEP2, HIVEP3, HLF, HLX, HMBOX1, HMG20A, HMG20B, HMGA1, HMGA2, HMGN3, HMX1, HMX2, HMX3, HNF1A, HNF1B, HNF4A, HNF4G, HOMEZ, HOXA1, HOXA10, HOXA11, HOXA13, HOXA2, HOXA3, HOXA4, HOXA5, HOXA6, HOXA7, HOXA9, HOXB1, HOXB13, HOXB2, HOXB3, HOXB4, HOXB5, HOXB6, HOXB7, HOXB8, HOXB9, HOXC10, HOXC11, HOXC12, HOXC13, HOXC4, HOXC5, HOXC6, HOXC8, HOXC9, HOXD1, HOXD10, HOXD11, HOXD12, HOXD13, HOXD3, HOXD4, HOXD8, HOXD9, HSF1, HSF2, HSF4, HSF5, HSFX1, HSFX2, HSFY1, HSFY2, IKZF1, IKZF2, IKZF3, IKZF4, IKZF5, INSM1, INSM2, IRF1, IRF2, IRF3, IRF4, IRF5, IRF6, IRF7, IRF8, IRF9, IRX1, IRX2, IRX3, IRX4, IRX5, IRX6, ISL1, ISL2, ISX, JAZF1, JDP2, JRK, JRKL, JUN, JUNB, JUND, KAT7, KCMF1, KCNIP3, KDM2A, KDM2B, KDM5B, KIN, KLF1, KLF10, KLF11, KLF12, KLF13, KLF14, KLF15, KLF16, KLF17, KLF2, KLF3, KLF4, KLF5, KLF6, KLF7, KLF8, KLF9, KMT2A, KMT2B, L3MBTL1, L3MBTL3, L3MBTL4, LBX1, LBX2, LCOR, LCORL, LEF1, LEUTX, LHX1, LHX2, LHX3, LHX4, LHX5, LHX6, LHX8, LHX9, LIN28A, LIN28B, LIN54, LMX1A, LMX1B, LTF, LYL1, MAF, MAFA, MAFB, MAFF, MAFG, MAFK, MAX, MAZ, MBD1, MBD2, MBD3, MBD4, MBD6, MBNL2, MECOM, MECP2, MEF2A, MEF2B, MEF2C, MEF2D, MEIS1, MEIS2, MEIS3, MEOX1, MEOX2, MESP1, MESP2, MGA, MITF, MIXL1, MKX, MLX, MLXIP, MLXIPL, MNT, MNX1, MSANTD1, MSANTD3, MSANTD4, MSC, MSGN1, MSX1, MSX2, MTERF1, MTERF2, MTERF3, MTERF4, MTF1, MTF2, MXD1, MXD3, MXD4, MXI1, MYB, MYBL1, MYBL2, MYC, MYCL, MYCN, MYF5, MYF6, MYNN, MYOD1, MYOG, MYPOP, MYRF, MYRFL, MYSM1, MYT1, MYT1L, MZF1, NACC2, NAIF1, NANOG, NANOGNB, NANOGP8, NCOA1, NCOA2, NCOA3, NEUROD1, NEUROD2, NEUROD4, NEUROD6, NEUROG1, NEUROG2, NEUROG3, NFAT5, NFATC1, NFATC2, NFATC3, NFATC4, NFE2, NFE2L1, NFE2L2, NFE2L3, NFIA, NFIB, NFIC, NFIL3, NFIX, NFKB1, NFKB2, NFX1, NFXL1, NFYA, NFYB, NFYC, NHLH1, NHLH2, NKRF, NKX1-1, NKX1-2, NKX2-1, NKX2-2, NKX2-3, NKX2-4, NKX2-5, NKX2-6, NKX2-8, NKX3-1, NKX3-2, NKX6-1, NKX6-2, NKX6-3, NME2, NOBOX, NOTO, NPAS1, NPAS2, NPAS3, NPAS4, NR0B1, NR1D1, NR1D2, NR1H2, NR1H3, NR1H4, NR1I2, NR1I3, NR2C1, NR2C2, NR2E1, NR2E3, NR2F1, NR2F2, NR2F6, NR3C1, NR3C2, NR4A1, NR4A2, NR4A3, NR5A1, NR5A2, NR6A1, NRF1, NRL, OLIG1, OLIG2, OLIG3, ONECUT1, ONECUT2, ONECUT3, OSR1, OSR2, OTP, OTX1, OTX2, OVOL1, OVOL2, OVOL3, PA2G4, PATZ1, PAX1, PAX2, PAX3, PAX4, PAX5, PAX6, PAX7, PAX8, PAX9, PBX1, PBX2, PBX3, PBX4, PCGF2, PCGF6, PDX1, PEG3, PGR, PHF1, PHF19, PHF20, PHF21A, PHOX2A, PHOX2B, PIN1, PITX1, PITX2, PITX3, PKNOX1, PKNOX2, PLAG1, PLAGL1, PLAGL2, PLSCR1, POGK, POU1F1, POU2AF1, POU2F1, POU2F2, POU2F3, POU3F1, POU3F2, POU3F3, POU3F4, POU4F1, POU4F2, POU4F3, POU5F1, POU5F1B, POU5F2, POU6F1, POU6F2, PPARA, PPARD, PPARG, PRDM1, PRDM10, PRDM12, PRDM13, PRDM14, PRDM15, PRDM16, PRDM2, PRDM4, PRDM5, PRDM6, PRDM8, PRDM9, PREB, PRMT3, PROP1, PROX1, PROX2, PRR12, PRRX1, PRRX2, PTF1A, PURA, PURB, PURG, RAG1, RARA, RARB, RARG, RAX, RAX2, RBAK, RBCK1, RBPJ, RBPJL, RBSN, REL, RELA, RELB, REPIN1, REST, REXO4, RFX1, RFX2, RFX3, RFX4, RFX5, RFX6, RFX7, RFX8, RHOXF1, RHOXF2, RHOXF2B, RLF, RORA, RORB, RORC, RREB1, RUNX1, RUNX2, RUNX3, RXRA, RXRB, RXRG, SAFB, SAFB2, SALL1, SALL2, SALL3, SALL4, SATB1, SATB2, SCAND3, SCMH1, SCML4, SCRT1, SCRT2, SCX, SEBOX, SETBP1, SETDB1, SETDB2, SGSM2, SHOX, SHOX2, SIM1, SIM2, SIX1, SIX2, SIX3, SIX4, SIX5, SIX6, SKI, SKIL, SKOR1, SKOR2, SLC2A4RG, SMAD1, SMAD3, SMAD4, SMAD5, SMAD9, SMYD3, SNAI1, SNAI2, SNAI3, SNAPC2, SNAPC4, SNAPC5, SOHLH1, SOHLH2, SON, SOX1, SOX10, SOX11, SOX12, SOX13, SOX14, SOX15, SOX17, SOX18, SOX2, SOX21, SOX3, SOX30, SOX4, SOX5, SOX6, SOX7, SOX8, SOX9, SP1, SP100, SP110, SP140, SP140L, SP2, SP3, SP4, SP5, SP6, SP7, SP8, SP9, SPDEF, SPEN, SPI1, SPIB, SPIC, SPZ1, SRCAP, SREBF1, SREBF2, SRF, SRY, ST18, STAT1, STAT2, STAT3, STAT4, STAT5A, STAT5B, STAT6, TAL1, TAL2, TBP, TBPL1, TBPL2, TBR1, TBX1, TBX10, TBX15, TBX18, TBX19, TBX2, TBX20, TBX21, TBX22, TBX3, TBX4, TBX5, TBX6, TBXT, TCF12, TCF15, TCF20, TCF21, TCF23, TCF24, TCF3, TCF4, TCF7, TCF7L1, TCF7L2, TCFL5, TEAD1, TEAD2, TEAD3, TEAD4, TEF, TERB1, TERF1, TERF2, TET1, TET2, TET3, TFAP2A, TFAP2B, TFAP2C, TFAP2D, TFAP2E, TFAP4, TFCP2, TFCP2L1, TFDP1, TFDP2, TFDP3, TFE3, TFEB, TFEC, TGIF1, TGIF2, TGIF2LX, TGIF2LY, THAP1, THAP10, THAP11, THAP12, THAP2, THAP3, THAP4, THAP5, THAP6, THAP7, THAP8, THAP9, THRA, THRB, THYN1, TIGD1, TIGD2, TIGD3, TIGD4, TIGD5, TIGD6, TIGD7, TLX1, TLX2, TLX3, TMF1, TOPORS, TP53, TP63, TP73, TPRX1, TRAFD1, TRERF1, TRPS1, TSC22D1, TSHZ1, TSHZ2, TSHZ3, TTF1, TWIST1, TWIST2, UBP1, UNCX, USF1, USF2, USF3, VAX1, VAX2, VDR, VENTX, VEZF1, VSX1, VSX2, WIZ, WT1, XBP1, XPA, YBX1, YBX2, YBX3, YY1, YY2, ZBED1, ZBED11, ZBED2, ZBED3, ZBED4, ZBED5, ZBED6, ZBTB1, ZBTB10, ZBTB11, ZBTB12, ZBTB14, ZBTB16, ZBTB17, ZBTB18, ZBTB2, ZBTB20, ZBTB21, ZBTB22, ZBTB24, ZBTB25, ZBTB26, ZBTB3, ZBTB32, ZBTB33, ZBTB34, ZBTB35, ZBTB37, ZBTB38, ZBTB39, ZBTB4, ZBTB40, ZBTB41, ZBTB42, ZBTB43, ZBTB44, ZBTB45, ZBTB46, ZBTB47, ZBTB48, ZBTB49, ZBTB5, ZBTB6, ZBTB7A, ZBTB7B, ZBTB7C, ZBTB8A, ZBTB8B, ZBTB9, ZC3H8, ZEB1, ZEB2, ZFAT, ZFHX2, ZFHX3, ZFHX4, ZFP1, ZFP14, ZFP2, ZFP28, ZFP3, ZFP30, ZFP37, ZFP41, ZFP42, ZFP57, ZFP62, ZFP64, ZFP69, ZFP69B, ZFP82, ZFP90, ZFP91, ZFP92, ZFPM1, ZFPM2, ZFTA, ZFX, ZFY, ZGLP1, ZGPAT, ZHX1, ZHX2, ZHX3, ZIC1, ZIC2, ZIC3, ZIC4, ZIC5, ZIK1, ZIM2, ZIM3, ZKSCAN1, ZKSCAN2, ZKSCAN3, ZKSCAN4, ZKSCAN5, ZKSCAN7, ZKSCAN8, ZMAT1, ZMAT4, ZNF10, ZNF100, ZNF101, ZNF107, ZNF112, ZNF114, ZNF117, ZNF12, ZNF121, ZNF124, ZNF132, ZNF133, ZNF134, ZNF135, ZNF136, ZNF138, ZNF14, ZNF140, ZNF141, ZNF142, ZNF143, ZNF146, ZNF148, ZNF154, ZNF155, ZNF157, ZNF16, ZNF160, ZNF165, ZNF169, ZNF17, ZNF174, ZNF175, ZNF177, ZNF18, ZNF180, ZNF181, ZNF182, ZNF184, ZNF189, ZNF19, ZNF195, ZNF197, ZNF2, ZNF20, ZNF200, ZNF202, ZNF205, ZNF207, ZNF208, ZNF211, ZNF212, ZNF213, ZNF214, ZNF215, ZNF217, ZNF219, ZNF22, ZNF221, ZNF222, ZNF223, ZNF224, ZNF225, ZNF226, ZNF227, ZNF229, ZNF23, ZNF230, ZNF232, ZNF233, ZNF234, ZNF235, ZNF236, ZNF239, ZNF24, ZNF248, ZNF25, ZNF250, ZNF251, ZNF253, ZNF254, ZNF256, ZNF257, ZNF26, ZNF260, ZNF263, ZNF264, ZNF266, ZNF267, ZNF268, ZNF273, ZNF274, ZNF275, ZNF276, ZNF277, ZNF28, ZNF280A, ZNF280B, ZNF280C, ZNF280D, ZNF281, ZNF282, ZNF283, ZNF284, ZNF285, ZNF286A, ZNF287, ZNF292, ZNF296, ZNF3, ZNF30, ZNF300, ZNF302, ZNF304, ZNF311, ZNF316, ZNF317, ZNF318, ZNF319, ZNF32, ZNF320, ZNF322, ZNF324, ZNF324B, ZNF326, ZNF329, ZNF331, ZNF333, ZNF334, ZNF335, ZNF337, ZNF33A, ZNF33B, ZNF34, ZNF341, ZNF343, ZNF345, ZNF346, ZNF347, ZNF35, ZNF350, ZNF354A, ZNF354B, ZNF354C, ZNF358, ZNF362, ZNF365, ZNF366, ZNF367, ZNF37A, ZNF382, ZNF383, ZNF384, ZNF385A, ZNF385B, ZNF385C, ZNF385D, ZNF391, ZNF394, ZNF395, ZNF396, ZNF397, ZNF398, ZNF404, ZNF407, ZNF408, ZNF41, ZNF410, ZNF414, ZNF415, ZNF416, ZNF417, ZNF418, ZNF419, ZNF420, ZNF423, ZNF425, ZNF426, ZNF428, ZNF429, ZNF43, ZNF430, ZNF431, ZNF432, ZNF433, ZNF436, ZNF438, ZNF439, ZNF44, ZNF440, ZNF441, ZNF442, ZNF443, ZNF444, ZNF445, ZNF446, ZNF449, ZNF45, ZNF451, ZNF454, ZNF460, ZNF461, ZNF462, ZNF467, ZNF468, ZNF469, ZNF470, ZNF471, ZNF473, ZNF474, ZNF479, ZNF48, ZNF480, ZNF483, ZNF484, ZNF485, ZNF486, ZNF487, ZNF488, ZNF490, ZNF491, ZNF492, ZNF493, ZNF496, ZNF497, ZNF500, ZNF501, ZNF502, ZNF503, ZNF506, ZNF507, ZNF510, ZNF511, ZNF512, ZNF512B, ZNF513, ZNF514, ZNF516, ZNF517, ZNF518A, ZNF518B, ZNF519, ZNF521, ZNF524, ZNF525, ZNF526, ZNF527, ZNF528, ZNF529, ZNF530, ZNF532, ZNF534, ZNF536, ZNF540, ZNF541, ZNF543, ZNF544, ZNF546, ZNF547, ZNF548, ZNF549, ZNF550, ZNF551, ZNF552, ZNF554, ZNF555, ZNF556, ZNF557, ZNF558, ZNF559, ZNF560, ZNF561, ZNF562, ZNF563, ZNF564, ZNF565, ZNF566, ZNF567, ZNF568, ZNF569, ZNF57, ZNF570, ZNF571, ZNF572, ZNF573, ZNF574, ZNF575, ZNF576, ZNF577, ZNF578, ZNF579, ZNF580, ZNF581, ZNF582, ZNF583, ZNF584, ZNF585A, ZNF585B, ZNF586, ZNF587, ZNF587B, ZNF589, ZNF592, ZNF594, ZNF595, ZNF596, ZNF597, ZNF598, ZNF599, ZNF600, ZNF605, ZNF606, ZNF607, ZNF608, ZNF609, ZNF610, ZNF611, ZNF613, ZNF614, ZNF615, ZNF616, ZNF618, ZNF619, ZNF620, ZNF621, ZNF623, ZNF624, ZNF625, ZNF626, ZNF627, ZNF628, ZNF629, ZNF630, ZNF639, ZNF641, ZNF644, ZNF646, ZNF648, ZNF649, ZNF652, ZNF653, ZNF654, ZNF655, ZNF658, ZNF66, ZNF660, ZNF662, ZNF664, ZNF665, ZNF667, ZNF668, ZNF669, ZNF670, ZNF671, ZNF672, ZNF674, ZNF675, ZNF676, ZNF677, ZNF678, ZNF679, ZNF680, ZNF681, ZNF682, ZNF683, ZNF684, ZNF687, ZNF688, ZNF689, ZNF69, ZNF691, ZNF692, ZNF695, ZNF696, ZNF697, ZNF699, ZNF7, ZNF70, ZNF700, ZNF701, ZNF703, ZNF704, ZNF705A, ZNF705B, ZNF705D, ZNF705G, ZNF706, ZNF707, ZNF708, ZNF709, ZNF71, ZNF710, ZNF711, ZNF713, ZNF714, ZNF716, ZNF717, ZNF718, ZNF721, ZNF724, ZNF726, ZNF727, ZNF728, ZNF729, ZNF730, ZNF732, ZNF735, ZNF736, ZNF737, ZNF74, ZNF740, ZNF746, ZNF747, ZNF749, ZNF750, ZNF75A, ZNF75D, ZNF76, ZNF761, ZNF763, ZNF764, ZNF765, ZNF766, ZNF768, ZNF77, ZNF770, ZNF771, ZNF772, ZNF773, ZNF774, ZNF775, ZNF776, ZNF777, ZNF778, ZNF780A, ZNF780B, ZNF782, ZNF783, ZNF784, ZNF785, ZNF786, ZNF787, ZNF789, ZNF79, ZNF790, ZNF791, ZNF792, ZNF793, ZNF799, ZNF8, ZNF80, ZNF800, ZNF804A, ZNF804B, ZNF805, ZNF808, ZNF81, ZNF813, ZNF814, ZNF816, ZNF821, ZNF823, ZNF827, ZNF829, ZNF83, ZNF830, ZNF831, ZNF835, ZNF836, ZNF837, ZNF84, ZNF841, ZNF843, ZNF844, ZNF845, ZNF846, ZNF85, ZNF850, ZNF852, ZNF853, ZNF860, ZNF865, ZNF875, ZNF878, ZNF879, ZNF880, ZNF883, ZNF888, ZNF891, ZNF90, ZNF91, ZNF92, ZNF93, ZNF98, ZNF99, ZSCAN1, ZSCAN10, ZSCAN12, ZSCAN16, ZSCAN18, ZSCAN2, ZSCAN20, ZSCAN21, ZSCAN22, ZSCAN23, ZSCAN25, ZSCAN26, ZSCAN29, ZSCAN30, ZSCAN31, ZSCAN32, ZSCAN4, ZSCAN5A, ZSCAN5B, ZSCAN5C, ZSCAN9, ZUP1, ZXDA, ZXDB, ZXDC, ZZZ3
Column: NIHMS2058541-supplement-Table_S1.xlsx-Supplementary_data_1-Table_S1_gRNA_sequences_in_CRISPR_library

Genes (84): AR, ARNT2, ASCL4, BACH2, BPTF, CARF, CIC, CREB3L2, CREB3L4, CREBL2, CRX, CTCF, DLX2, DOT1L, DR1, DRAP1, DUX4, E2F6, EHF, ELK1, EMX1, ERF, ETV3, FOSB, FOXD4, FOXI3, GATA2, GATA6, GCM2, GRHL2, GSX2, HMX2, HOXB13, HOXC13, HOXD10, IKZF2, KCMF1, KLF2, KMT2A, LBX2, MBNL2, MEIS1, MXI1, NAIF1, NCOA1, NEUROG3, NFIX, NHLH1, NPAS2, PA2G4, PCGF6, RXRA, SIX2, SIX3, SKOR1, SPEN, TAL2, TBX10, TFAP2C, THAP4, THRA, THRB, UBP1, XPA, YY1, ZBED2, ZBTB17, ZBTB7B, ZIC1, ZIC3, ZMAT1, ZNF114, ZNF223, ZNF280A, ZNF292, ZNF420, ZNF541, ZNF606, ZNF619, ZNF624, ZNF654, ZNF655, ZNF799, ZNF830
Column: NIHMS2058541-supplement-Table_S2.xlsx-Supplementary_data_2-Table_S2_CRISPR_pooled_screen_results

Paper: PMC11867844
